Paper: PMC10165003
Source: Rummagene, which extracts columns of genes from supplementary tables. Genes are given as human symbols even where the study used another organism, and not in the table's order.

Column: Data_Sheet_1.docx-1-Genes
Caption: Click here for additional data file
Genes (8): UBQLN2, TARDBP, SQSTM1, C9orf72, SOD1, ATXN2, VCP, FUS
